Gene lists read by software from the paper's tables and supplementary files (Rummagene). Names were converted to human gene symbols, whatever the organism studied; row order is not kept.

Genes (5): ALPL, B2M, COL1A1, HOXA9, SPI1
Column: mmc1.pdf-0-Abbreviation

Paper: PMC12657760
